Paper: PMC8365911
Gene lists read by software from the paper's tables and supplementary files (Rummagene). Names were converted to human gene symbols, whatever the organism studied; row order is not kept.

Column: 13075_2021_2595_MOESM1_ESM.docx-2-Gene_name
Caption: ten donors were used for replication purposes. All donor characteristics are given in Table **S1**  Additional file 1. Supplementary Tables and Figures. List of content: Supplementary Table S1. [a] Donor characteristics of samples for which RNA was sequenced. [b] Donor characteristics of independent samples used for replication of RNA-sequencing findings. Supplementary Table S2. Primer sequences used for replication and validation by RT-qPCR. Supplementary Table S3. Genes differentially expressed in 65%MS (DEMS) cartilage compared to control cartilage of human osteochondral explants. Supplementary Table S4. Gene enrichment found in Enrichr. Enrichment for [a] 156 DEMS genes in and [b] 92 DEExclusiveMS for the gene ontology terms: biological process, molecular function and cellular component 2018, and pathways: KEGG 2019 human and reactome. Supplementary Table S5. DEMS genes coinciding with previously reported DE genes in OA pathophysiology (DEOA). [a] DEMS genes with same direction of effect as DEOA genes. [b] DEMS genes with opposite direction of effect as DEOA genes. Supplementary Table S6. Exclusive mechanical response genes (DEExclusiveMS). Supplementary Table S7. Previously reported OA risk loci present in our DE gene dataset. Supplementary Table S8. All insulin growth factor binding proteins (IGFBPs) and related DE genes identified in our analysis. Supplementary Figure S1. Venn diagram of coinciding genes between differentially expressed genes in mechanically stressed versus control cartilage from osteochondral explants (DEMS) and previously identified differentially expressed genes in preserved versus lesioned OA cartilage (DEOA). Supplementary Figure S2. Protein-protein interaction network in STRING of proteins encoded by differentially expressed genes (N = 92 genes) not coinciding with OA pathophysiology (DEExclusiveMS). Supplementary Figure S3. Heat-map of proteins present in SASP
Genes (12): CCN5, CNTFR, COL9A3, FRZB, GADD45A, IGFBP4, IGFBP5, IGFBP6, PTGES, SDHA, TNC, YWHAZ

Column: 13075_2021_2595_MOESM1_ESM.docx-3-Ensembl_ID; 13075_2021_2595_MOESM1_ESM.docx-3-Gene_Name
Genes (156): ABHD6, ADAM12, ADAMTSL4, ADPGK, AEBP1, AFF1, AGFG2, AKAP13, AKT3, ALDH1L1, AMFR, ANGPTL5, AOX1, ARHGAP10, ATOH8, ATP10D, BBS10, BHLHE40, BOC, C1QTNF3, CARMIL1, CAV1, CCN1, CCN5, CCNB1IP1, CD9, CDA, CDH23, CDKN1C, CKB, CMBL, CNTFR, COL5A1, COL9A3, CPAMD8, CPQ, CRLF1, CST3, CTBS, CYP3A5, CYTL1, DAAM2, DCAF6, DHRS7, DNHD1, EDEM1, EFHD1, EHD3, EIF4EBP1, ENAH, ENG, ERICH1, ESYT2, ETS1, FADS1, FKBP5, FOXO1, FRZB, GADD45A, GAPDH, GGT7, GPRC5B, GRAMD2B, GSN, HEXB, HOXA10, HSPA2, HSPB7, HTRA1, IARS1, IFITM2, IGFBP4, IGFBP5, IGFBP6, IGFBP7, INPP5A, INPP5D, ITGA10, ITM2A, KAT2B, KLF2, LAMA3, LPIN1, MAFB, MAN1A1, MBIP, MCCC2, MCM3, MDFI, MMP13, MN1, MTURN, MXRA5, MYC, NDRG2, NEK6, NEO1, NET1, NFKBIA, OS9, P3H2, PARD3, PARM1, PBX1, PDK4, PDZRN4, PEBP1, PES1, PPP1R3C, PRKAG2, PSAT1, PTGES, PTMA, RCAN2, RCC2, RFX3, RGCC, RHOB, RIOK3, RPL10A, RPS12, SCRG1, SCUBE1, SELENBP1, SERINC3, SERPINE1, SESN1, SGSM2, SHC4, SLC25A5, SLC6A6, SLC7A1, SLC7A5, SNED1, SNX7, SOCS3, SOCS5, STC2, SUN2, TET1, TFDP2, THSD4, TLN2, TMEM164, TNC, TOB2, TPST1, TRIM29, TSC22D3, TSPYL2, TTYH3, TYRO3, USP54, VMP1, WARS1, WASF3

Column: 13075_2021_2595_MOESM1_ESM.docx-6-a
Genes (48): ADAM12, ADAMTSL4, AGFG2, ALDH1L1, ATOH8, BHLHE40, BOC, CCN5, CMBL, CNTFR, COL5A1, CPAMD8, CRLF1, CYTL1, DAAM2, EDEM1, EFHD1, FKBP5, FRZB, GPRC5B, GRAMD2B, HOXA10, HTRA1, IARS1, IGFBP4, INPP5A, ITM2A, KAT2B, MTURN, MXRA5, NDRG2, NEO1, PARM1, PDZRN4, PSAT1, PTGES, RCAN2, SCUBE1, SERPINE1, SHC4, SLC6A6, SLC7A1, SLC7A5, STC2, TFDP2, TNC, TOB2, TYRO3

Column: 13075_2021_2595_MOESM1_ESM.docx-7-b
Genes (16): AKAP13, AKT3, C1QTNF3, CAV1, CDA, CKB, FOXO1, IGFBP7, MAFB, MDFI, P3H2, RGCC, SNX7, TMEM164, TRIM29, TSC22D3

Column: 13075_2021_2595_MOESM1_ESM.docx-8-Gene_name
Genes (92): ABHD6, ADPGK, AEBP1, AFF1, AMFR, ANGPTL5, AOX1, ARHGAP10, ATP10D, BBS10, CARMIL1, CCN1, CCNB1IP1, CD9, CDH23, CDKN1C, COL9A3, CPQ, CST3, CTBS, CYP3A5, DCAF6, DHRS7, DNHD1, EHD3, EIF4EBP1, ENAH, ENG, ERICH1, ESYT2, ETS1, FADS1, GADD45A, GAPDH, GGT7, GSN, HEXB, HSPA2, HSPB7, IFITM2, IGFBP5, IGFBP6, INPP5D, ITGA10, KLF2, LAMA3, LPIN1, MAN1A1, MBIP, MCCC2, MCM3, MMP13, MN1, MYC, NEK6, NET1, NFKBIA, OS9, PARD3, PBX1, PDK4, PEBP1, PES1, PPP1R3C, PRKAG2, PTMA, RCC2, RFX3, RHOB, RIOK3, RPL10A, RPS12, SCRG1, SELENBP1, SERINC3, SESN1, SGSM2, SLC25A5, SNED1, SOCS3, SOCS5, SUN2, TET1, THSD4, TLN2, TPST1, TSPYL2, TTYH3, USP54, VMP1, WARS1, WASF3

Column: 13075_2021_2595_MOESM1_ESM.docx-10-Gene_name
Genes (7): ADAM12, HTRA1, IGFBP4, IGFBP5, IGFBP6, IGFBP7, STC2

Column: 13075_2021_Article_2595.nxml--Ensemble_ID; 13075_2021_Article_2595.nxml--Gene_name
Caption: 65% indentation in aged articular cartilage, we performed RNA sequencing on control (n = **1**)  Top 20 genes with the highest absolute FC in 65% mechanically stressed cartilage compared to controlsIGFBP5MMP13MAFBPTGESTNCIGFBP4CPAMD8CKBCYP3A5CDH23THSD4ALDH1L1COL9A3FRZBCYTL1WISP2C1QTNF3CNTFRPDZRN4IGFBP6
Genes (20): ALDH1L1, C1QTNF3, CCN5, CDH23, CKB, CNTFR, COL9A3, CPAMD8, CYP3A5, CYTL1, FRZB, IGFBP4, IGFBP5, IGFBP6, MAFB, MMP13, PDZRN4, PTGES, THSD4, TNC
